Paper: PMC12603878
Gene lists read by software from the paper's tables and supplementary files (Rummagene). Names were converted to human gene symbols, whatever the organism studied; row order is not kept.

Column: PROS-85-1556.nxml-TABLE_2-Unnamed_0
Genes (9): ABI3, BIK, CDK5RAP3, CHEK2, COL1A1, HOXB13, SAMHD1, SP2, WNT9B
